Paper: PMC9459093
Source: Rummagene, which extracts columns of genes from supplementary tables. Genes are given as human symbols even where the study used another organism, and not in the table's order.

Column: Table1.XLSX-Sheet1-id
Caption: Click here for additional data file
Genes (7): BAK1 ERBB2 FN1 IKZF3 LTF MTDH PRDX4

Column: Table3.XLSX-S1-id
Caption: Click here for additional data file
Genes (69): AKT1 ANXA5 BAG1 BAK1 BCAR1 BCL2 BNIP3 CALR CAV1 CCR7 CD151 CD63 CDH2 CDKN2A CEACAM1 CEACAM5 CEACAM6 CRYAB CTTN CYCS EEF2K EPHB6 ERBB2 EZH2 FADD FASLG FN1 HTRA1 IKZF3 ITGA3 ITGA5 ITGA6 ITGB3 KL LAMB3 LAMC2 LGALS1 LTF MAP2K1 MET MNX1 MTDH NQO1 NRP1 PAK3 PHLDA2 PIK3R2 PIK3R3 PLAU PLAUR PLK1 PRDX4 PRKCA PTPN11 PTRH2 SDCBP SERPINA1 SHC1 SIRPA SLCO1B3 SPINK1 TAGLN TIMP1 TNFRSF12A TNFRSF1A TSC2 TSG101 TWIST1 VEGFA
